Paper: PMC11850716
Source: Rummagene, which extracts columns of genes from supplementary tables. Genes are given as human symbols even where the study used another organism, and not in the table's order.

Column: 41467_2025_57048_MOESM1_ESM.pdf-5-IFNb1
Genes (5): GAPDH, IFIT1, IRF3, IRF7, ISG15

Column: 41467_2025_57048_MOESM9_ESM.xlsx-Fig_S24-Unnamed_3
Genes (21): CXCL1, CXCL10, CXCL12, CXCL5, CXCR2, CXCR4, IL11, IL6, IRF3, IRF5, IRF7, ISG15, MMP14, MMP9, TLR4, TLR7, TLR8, TLR9, TNF, TRAF3, TRAF6
